Paper: PMC7276866
Gene lists read by software from the paper's tables and supplementary files (Rummagene). Names were converted to human gene symbols, whatever the organism studied; row order is not kept.

Column: TAN-96-194-s001.docx-0-HLA_loci
Genes (8): HLA-A, HLA-B, HLA-C, HLA-DPA1, HLA-DPB1, HLA-DQA1, HLA-DQB1, HLA-DRB1
